Paper: PMC7576281
Gene lists read by software from the paper's tables and supplementary files (Rummagene). Names were converted to human gene symbols, whatever the organism studied; row order is not kept.

Column: JCMM-24-11111-s001.csv--gene; JCMM-24-11111-s002.csv--gsm
Caption: The major immune cells related genes were shown in Table **S1**  Table S1  Click here for additional data file
Genes (20): HNRNPA2B1, HNRNPR, HNRNPM, HNRNPUL2, HNRNPCL1, HNRNPL, HNRNPA1L2, HNRNPDL, HNRNPH2, HNRNPH3, HNRNPC, HNRNPD, HNRNPLL, HNRNPH1, HNRNPUL1, HNRNPF, HNRNPAB, HNRNPU, HNRNPA0, HNRNPA1
